Paper: PMC7688309
Source: Rummagene, which extracts columns of genes from supplementary tables. Genes are given as human symbols even where the study used another organism, and not in the table's order.

Column: elife-62522-supp6.xlsx-cIII_-_de_novo_MOTIF_Results-TF_name
Caption: such as STAT, IRF, and FOS/JUN (Au-Yeung and Horvath, 2018; Mogensen, 2018; Figure 3G, **Supplementary file 6**)  De novo motif enrichment analysis of peaks increasing with age in AT2 cells (groups cIII and cIV in Figure 3F)
Genes (8): CEBPA, CTCF, KLF5, NF1, OSR2, SOAT1, TFAP2B, TRIM63

Column: elife-62522-supp6.xlsx-cIV_-_de_novo_MOTIF_Results-TF_Name
Genes (9): CEBPA, CTCF, HNF1A, KLF1, MITF, NF1, NFYB, PLAG1, PROX1
